Paper: PMC13672343
Gene lists read by software from the paper's tables and supplementary files (Rummagene). Names were converted to human gene symbols, whatever the organism studied; row order is not kept.

Column: 41420_2026_3260_MOESM1_ESM.pdf-9-IL2RAIL2RB
Genes (8): CD69 IFNG KLRC1 LAMP1 LAMP2 SLC7A1 SLC7A5 STAT3
